Source: Rummagene, which extracts columns of genes from supplementary tables. Genes are given as human symbols even where the study used another organism, and not in the table's order.

Genes (7): CXCL16, CXCL10, CCL5, IL10, IL6, CXCL11, CXCL9
Column: wjd-16-9-110515.nxml-Table_1-Mediators

Paper: PMC12444311
